Paper: PMC5837682
Gene lists read by software from the paper's tables and supplementary files (Rummagene). Names were converted to human gene symbols, whatever the organism studied; row order is not kept.

Column: kfx101.nxml--E2_10_pM
Caption: Genes having the highest fold-changes were similar and indicative of a hormone-induced proliferative effect (**Table 2**)  List of the 5 Most Up- or Down-Regulated Genes After Treatment With BPA, BPAF or Estradiol (E2)ALDH1A3PSCARP11-706C16.7SEMA5AEPAS1AGR3MYB-AS1MGPMYBPGRGABBR2TFPISTC1AL121578.2
Genes (12): PPARG ALDH1A3 AGR3 SEMA5A IGFBPL1 PSCA GABBR2 PGR MGP MYB EPAS1 GREB1

Column: kfx101.nxml--E2_1_nM
Genes (10): SEMA5A MYBL1 HCAR3 EPAS1 PSCA ALDH1A3 PGR GREB1 MGP MYB

Column: kfx101.nxml--BPAF
Genes (10): PGR PSCA SEMA5A TFPI ALDH1A3 EPAS1 MYBL1 GREB1 MGP MYB

Column: kfx101.nxml--Unnamed_6
Genes (13): ASCL1 TFPI SEMA5A PSCA STC1 GABBR2 EPAS1 MGP MYB AGR3 ALDH1A3 PGR GREB1

Column: kfx101.nxml--Unnamed_8
Genes (11): SEMA5A EPAS1 MYB STC1 PGR MGP AGR3 PSCA ALDH1A3 TFPI GABBR2
